Paper: PMC2738846
Gene lists read by software from the paper's tables and supplementary files (Rummagene). Names were converted to human gene symbols, whatever the organism studied; row order is not kept.

Column: 125_2009_Article_1391.nxml--Gene_region
Caption: Currently, due mainly to the success of genome-wide association (GWA) studies, there are **1**  Association analysis of type 2 diabetes loci in type 1 diabetes cases and controlsCasesTCF7L2rs12255372 (G>T)CDKN2A–BFTOKCNJ11HHEX–IDEIGF2BP2CDKAL1SLC30A8WFS1HNF1BPPARGTHADArs17031005(A>G)
Genes (10): CDKAL1, FTO, HNF1B, IGF2BP2, KCNJ11, PPARG, SLC30A8, TCF7L2, THADA, WFS1
